Paper: PMC4970826
Source: Rummagene, which extracts columns of genes from supplementary tables. Genes are given as human symbols even where the study used another organism, and not in the table's order.

Column: CAS-107-590.nxml--Original_protein
Caption: expression of six different mother antigens in resected tumors from non‐vaccinated esophageal (n = **1**)  Expression of original proteins in esophageal, gastric or colorectal tumorsEGFRHNRPLp56LckMRP3SART3WHSC2
Genes (5): ABCC3, EGFR, HNRNPL, NELFA, SART3
